Paper: PMC9710780 (part 1 of 3)
Gene lists read by software from the paper's tables and supplementary files (Rummagene). Names were converted to human gene symbols, whatever the organism studied; row order is not kept.

Column: pone.0278155.s001.xlsx-GWAS_Data_Sets-Causal_genes_n_130
Caption: BioMart database [19]. The final list of DMGs tested for enrichment is summarised in **S1 File**  Summary of differentially expressed genes and GWAS associated genes tested for enrichment amongst differentially methylated genes at GD9 and GD17.(XLSX)  Click here for additional data file
Genes (112): THAP8, RNASEH2C, WSCD2, ENOX1, TSNARE1, EMX1, CNTN4, GPM6A, BCL11B, TRPC4, WDR76, LRRC4B, PCDHA2, IRF3, TMTC1, NRIP1, SLC39A8, PJA1, FAM114A2, AKT3, FOXP1, NDFIP2, EYS, CRHR1, CSMD1, CACNA1C, SETD6, LSM1, OPCML, CLCN3, GRIN2A, MRM2, CREB3L4, GABBR2, INO80E, FAM216A, CALN1, ZCCHC7, PAK6, CYP7B1, ALG12, MOB4, SP4, GRAMD1B, ZNF835, DNAJA3, CACNA1I, NLGN4X, KANSL1, GATAD2A, ACTR1B, PCCB, PCNX3, PSMA4, MYT1L, IL1RAPL1, RERE, FOXO3, EPN2, BCL2L12, KIAA1549, KLF6, PTPRK, NEGR1, PLCH2, SACK1D, DCC, ESAM, PCDHA8, ACE, GALNT17, ASPHD1, GRM1, SFXN5, PDIA3, DDHD2, CDH16, MAPK3, ATG13, NXPH1, ELAC2, ADGRB3, NAB2, SGCD, ATP2A2, DCLK3, R3HDM2, IMMP2L, FOXN2, MSI2, THOC7, MAPT, SF3B1, PDE4B, TXNRD1, NEBL, PCGF3, HYI, FHIT, MAD1L1, MLXIP, FURIN, MAN2A1, CISD2, CUL9, SLC9B1, EMB, ZNF823, ZNF804A, BNIP3L, SNAP91, DARS2

Column: pone.0278155.s001.xlsx-GWAS_Data_Sets-Broadly_credible_group_n_643
Genes (430): ABHD2, CNNM3, KIAA1549, AKT3, RERE, TUBB3, TMX2, PCCB, CSMD1, SYCP1, WDR82, CNOT1, FOXO3, ATP5MJ, BAG5, YWHAE, NMB, YWHAB, CUL3, FHIT, UBE2D2, PLEKHO1, FAHD2B, DPYD, PCDHA4, MSANTD2, EPHX2, STH, GRIN2A, ANKRD45, RNASEH2C, ATG13, STRC, GMEB1, PACSIN3, ATP2A2, SMIM45, THOC7, FAM120AOS, RALGPS1, PTK2B, WNT3, AGO4, PCGF3, AP3D1, NEGR1, TRMT61A, CENPL, PPP1R16B, BRD8, GFRA3, BTBD18, ZNF823, ALPK3, MED19, IK, RAB42, DLX1, CDIP1, CLU, ATXN7, METTL15, OLA1, SLC66A2, CLCN3, KLF6, ESAM, TCTN1, SACK1D, WSCD2, CRTC2, NXPH1, OPCML, BHLHE22, KDM3B, NDRG4, PDE4B, PAX4, NRBP2, KLHL20, ANKRD27, FOXP1, BNIP3L, AGO1, BCL2L12, MRM2, IFT57, COQ10B, HSPD1, PCDHA7, HSPE1, NEK4, CKB, CRHR1, GIGYF1, DBNDD1, DOT1L, EMB, CORO7-PAM16, ADGRB3, FAM186A, EMX1, RELA, TSNARE1, CTNND1, GALNT17, KIF18A, PABPC1L, NEK1, ARHGAP1, VPS45, TSPAN2, SPPL2C, CISD2, AIG1, ENOX1, MAD1L1, IRF3, PLCH2, ZBTB37, MED18, FANCI, TMEM161B, CDH16, GRAMD1B, LSM1, PCNX3, PCDH17, FAM114A2, MAPT, FANCL, MSI2, MFAP3, BCL11B, BBX, VSIG2, SERINC4, LRRC4, BRINP2, KMT2E, NDFIP2, ACTR1B, AMBRA1, NSUN6, PHACTR4, PTBP2, ARF5, MAU2, NME5, PCDHA1, CA7, STRN, PRKD3, AGO3, SERF2, VRK2, HSPE1-MOB4, ZNF281, HARS2, MC1R, DGKI, HSPA9, PCDHA12, ETF1, NLGN4X, SHANK3, SGCD, HAPLN4, STIMATE, MDK, GALNT10, NRIP1, XRCC3, PCDHA13, PTPRF, ZMAT2, MARK3, JKAMP, CACYBP, BABAM2, SP4, TCF25, CNTN4, PHETA2, ZDHHC5, RPL13, NAE1, GRM3, CPNE7, SDHAF1, MYT1L, SMARCD1, SPG7, SIKE1, SEC11A, KANSL1, YTHDF2, SLC39A8, ZNF664, SPECC1, CEP170, QPCT, FAM216A, MEF2C, AKAP6, COA8, B3GAT1, NRGN, CACNA1C, SFXN5, CNKSR2, WDR73, GLT8D1, GATAD2B, CREB3L4, PHF2, MAN2A1, C1orf216, ASIC1, FUT9, CHRNB4, FANCA, IMMP2L, PLK2, DLX2, SMG6, IL1RAPL1, OGFOD2, GPM6A, KCNG2, YJEFN3, RD3L, SF3A2, PJA1, RNF38, PCDHA2, MRPS14, ZSCAN2, GRIA1, KLC1, AP3B2, TBC1D5, RBKS, PRDM7, CATSPER2, PCDHA11, MAP3K11, HARBI1, PLPP5, SLC9C2, TRPM6, AP5B1, PAK6, TSSK6, STAG1, KCNB1, GLB1L2, LRRC4B, THAP8, DEF8, MYO19, DRC4, DYNC1LI2, CLSPN, EFNA5, EPN2, DCLK3, MOB4, CUL9, TAF12, DENND4B, CACNB2, GRM1, FAM53C, PTPRK, RLBP1, POC1B, ZNF835, ELL3, ARHGAP44, HYI, PUF60, ARL5B, TAOK2, WDR76, DOC2A, ZSWIM6, SF3B1, GSDME, NDUFA2, KLHL21, ZCCHC7, EXOC4, FRMD5, PCDHA6, ASPHD1, PLCL2, SND1, NDUFAF7, CHRNA2, DCC, GNL3, SERPINC1, SLC39A1, ZFYVE21, SNCA, WDR62, DARS2, TXNRD1, ZBTB48, FRMPD4, PHF13, LETM2, TMEM219, CXXC5, SDCCAG8, LRRC37A2, RBMS3, CACNA1I, MLXIP, LRRC37A, TRNAU1AP, ALG12, TRPC4, THAP3, ACE, EIF5, SIPA1, ASPG, PDIA3, GLYCTK, INO80E, HEATR5B, TERB1, OPRD1, DNAJC11, DNAH10, RFTN2, CYP7B1, CALN1, CCDC85A, ANKRD11, MED27, SLC9B2, C5orf63, KAT5, TBL1XR1, GATAD2A, SCAF1, MFAP1, MAPK3, CDK10, ARL17A, PPP1R13B, R3HDM2, FAM120A, UBE2D3, FGFR1, PCDHAC1, FURIN, ELAC2, DGKZ, NAGA, ZEB2, TSPAN16, ZNF592, RBM26, PPIP5K1, SETD6, MRPL33, DNAJA3, SCRIB, SRR, ZNF804A, CSDE1, SCARA3, PARP8, NAB2, NMRAL1, CDC25C, LIMA1, TMTC1, GABBR2, KLF10, CCDC92, PSMA4, KDM4A, PCDHA5, SLC9B1, SNAP91, PLEKHM1, TRANK1, DPEP1, NTN5, NSD3, CILP2, ZNF365, ALMS1, FAM178B, RABGAP1L, CPEB1, CREB3L1, PTGIS, REEP2, MANBA, TDRD9, ABCB9, TMEM131, EYS, RCC1, HMOX2, POLG, CHRNA3, EEFSEC, PCDHAC2, DDHD2, RGS6, MMP16, ST3GAL3, PCDHA3, NEBL, CHRNA5, SRPK2, ARL17B, HCN1, PCDHA8, FOXN2, CEBPZOS, NSF, SELENOH

Column: pone.0278155.s001.xlsx-Down-reg_DEG-Ex-NRGN
Genes (68): SYP, CHGB, CHL1, RSPO2, SLC22A17, SYNM, ZNF25, LRRC9, PTPRN, GRIA2, PCDH9, PIK3R4, CD99L2, MAGEH1, SLC12A5, CCNT1, NDUFB5, HACD3, MLEC, LRRC4, STEAP2, POLR2J, PCDH10, SHTN1, RTN1, HTT, SLC39A10, NCK2, CLPTM1L, TRPM7, MT-CYB, FAXC, PARP8, PCNP, OPCML, DMAP1, MRPS26, CLSTN1, TBCA, SEZ6L2, SCN2A, SPRED2, TMX4, GGT7, APC2, CDS2, ITM2C, DNM1, PIK3R1, NFX1, ZMAT4, CREG2, APP, TMBIM6, OMG, ATP6V1A, C5orf24, SPCS1, TRMT10C, PCMT1, LMTK1, ATP2B2, NECTIN3, RTN3, SLC38A6, CHGA, ANO4, NETO1

Column: pone.0278155.s001.xlsx-Down-reg_DEG-Ex-SZTR
Genes (200): GABRD, GSTO2, DCBLD2, GALNTL6, TUBA1A, TCERG1, NR3C1, THEMIS, PISD, MAPK8IP3, BRSK2, EPB41L4B, BDP1, CELF2, RGS4, SCN3B, UNC5D, RPH3A, NPY1R, MMP17, FLNA, SOHLH1, ASCC2, C8orf34, CPNE5, FHL2, GAP43, MYH10, EIF3K, CFAP44, TECPR1, DDX10, GAA, ENC1, AGO1, VARS2, ARHGAP22, PIK3R1, TTLL11, VPS41, SLC39A10, MAPK11, STMN1, SPPL2B, ULK2, CAMKK2, SLC24A2, PLS3, CHM, CAMK1D, C6orf89, SHISA9, GPATCH2, HES4, CHD5, RIC3, GAS7, ASXL3, CD276, SEC62, KDM2B, RBM25, SLC8A2, SLC20A2, RHOT2, JCAD, ZBBX, KDM3B, MRFAP1, TMCO1, LAMB1, RECQL5, APC, PPP6R2, GBE1, VMP1, ACAP3, SPATA7, TTC7B, CPNE4, NCAM1, MICAL2, KMT5B, LENG8, AMZ1, ADAMTS8, MLIP, ZNF528, MARCHF4, PCED1B, SIN3B, CEP83, ZNF804B, SLC44A5, VWA5B2, DOK5, FBXO38, RFTN1, ICA1, CFAP61, UROS, CPSF4, ADCY6, NUAK1, DDX1, ERC2, ARID1A, TRIM9, LNX1, METTL15, SNRNP70, CDH9, CHGB, SMARCA5, POU6F2, RAP1GAP, STX1A, KCNH1, GMCL1, TTC21A, NCALD, SECISBP2, RGS7, NPTXR, CAMK4, DENND2B, KCNH3, TUBGCP2, CCDC85A, DNAH7, SLC8A3, ABCA2, DIDO1, RBM33, FADS3, LRFN2, PGBD5, ZC3H13, EPS15L1, DNAH6, CAMKV, SLC35D4, YPEL2, PRKRIP1, KMT2B, PLXND1, NREP, GIPC1, POU2F1, SYN2, CACNA1E, SDK2, CDH4, CACNA1A, NIN, SNRPA1, PEX3, KCTD16, TRIM33, NTRK3, PTH2R, CCPG1, ACOT11, PID1, CIRBP, ETF1, EFCAB6, TRIM54, NOXA1, KIF1B, TARBP1, XYLT1, FRMD6, NPAS2, LIMCH1, SYT13, MAP1LC3A, C4orf50, ATP6V0B, MPPED2, GRIA4, SCN2A, SRSF2, EPS8L2, SH3RF3, TMEM259, PLEKHG1, ANKRD24, COQ4, AKAP8L, CDH10, MSL1, NDFIP1, STRN, SHANK1, TTYH3, TMEM131, CCDC3, PRMT8, AIG1

Column: pone.0278155.s001.xlsx-Down-reg_DEG-L23
Genes (461): RHEB, SPRED1, PRAG1, GPCPD1, PCNX2, VGLL4, CPNE4, SYT12, OGFR, NSD1, SGCZ, ABL1, ABCB9, SH3RF3, MEIS3, ENTREP2, ARMC2, EML6, CEP164, ORC3, ZNF346, CENPP, OSBP2, RUBCN, MED14, RNF24, ETV6, MSH3, TPM3, GRAMD4, SLC1A1, ARSG, NMD3, NUMB, LAMB1, KIAA0232, GAP43, TARBP1, ARHGAP20, SHLD2, UST, PGAP2, WDR20, CLK4, TESC, GALNT11, CACNG2, MICAL2, SYNPO2, RAI1, ATG14, RALA, RNFT2, KIFC3, FHL2, TEFM, SLC75A1, METTL6, MAP3K13, DDX50, SAMD4A, NRBP2, PGBD5, RAB11FIP4, ST6GAL1, NAGPA, NTM, DLG5, SUSD5, ALG6, LIPA, ACTN4, FDPS, PHACTR1, TMEM266, SMURF1, NRN1, CRB1, WDR27, TRIM9, APBB2, ZNF75A, SCARB1, ABR, UGGT2, KCNH4, ATXN1, RIMKLA, SRP54, MRRF, RHOBTB2, KLHL42, JAKMIP1, MRI1, KIAA0825, MICAL3, PRICKLE1, SLC44A5, LDLRAD4, PTPRG, RGS7, GSG1L, CNOT10, EFR3B, SYTL2, NCOR2, KIAA1671, YJU2B, SLC22A10, CHP1, UNC13B, TRIM44, RNF34, ANKS1A, SPEG, OSBPL5, DDHD1, MRPL33, MOB3B, ANKRD24, RAB40C, SYNDIG1, HOMER1, DCLK1, GOLT1B, MFN1, SMAD3, TRPM3, PTPRJ, FSIP1, ESRRG, SLC25A37, CHKA, ST3GAL2, RABEPK, PSEN1, RPS6KL1, GPC1, TAF4B, GSE1, CUX1, TRAK1, GALNT17, BMPER, GSAP, SRGAP3, SLC1A2, PPARGC1B, GALNT2, PDIA5, PTPRS, SLC15A4, CSRNP2, REX1BD, SFXN5, CARNMT1, SANBR, EPHB2, GNB5, DHRS7B, GATAD2B, ZSWIM5, PDE10A, BSN, DNAAF9, MPPED2, RPAIN, DNAH7, TRIM54, NEDD9, PPP2R2B, RIMS1, NFE2L2, SPRED2, CABP1, DNAJC6, SLC6A17, ADD2, HRH2, RANBP10, OSGEP, PHYKPL, CCPG1, C1orf21, PDE4A, PAAF1, PDE7A, RAB30, FSTL4, SETBP1, SLC20A1, CCDC57, SIRT5, REEP1, ATR, SEMA4B, DLGAP4, NPTXR, FHIP1B, CDH22, CEP43, SNX30, ANKRD33B, CMC2, PDE4B, B3GALNT2, TUBGCP5, HDAC5, TMEM132D, MAPK4, SOCS5, TPCN1, TMEM132B, NAV2, RBFOX2, PLD1, NLN, SLC25A29, DGKH, PHACTR3, ADAM17, IFT88, DENND5A, UCK2, GNL1, KIFBP, NUAK1, CIRBP, VOPP1, CDC14B, GABBR2, PRKRIP1, TTC7A, ZSWIM6, ATP2B2, CRY2, SCLT1, RGS12, DCBLD2, PTPN3, TRAPPC9, NUP54, RTN4RL1, PHF20, LZTS1, RINT1, COQ4, FAM78B, MFAP3, ARHGAP39, STX6, R3HDM2, BICD1, RASGRF1, HAGHL, ARID1A, IQCK, PKD1, LPCAT3, UNC13A, PTH2R, SVOP, GMDS, BICRAL, DDX10, CEP68, C4orf50, UBAP2, PRPF40B, RSPH3, IP6K1, DCAKD, UVSSA, GALNT7, TLN2, FAT3, TTLL11, VWA5B2, CACNG3, SBK1, FAM222B, BRD1, PUS7, SPTSSB, MBP, RALGPS1, SLC7A6, SOBP, BDH1, DDAH1, NF1, DAP3, TMEM168, SULT1A1, ST8SIA5, GRIN2A, HSD17B12, NRXN3, GOLGA8A, BICC1, TECPR1, NEURL1, NASP, LRFN2, TDG, PCNX4, IQSEC3, TAMALIN, PPM1L, GPI, DRC4, CUX2, SHANK2, BICDL1, MYO1D, ZFYVE28, GLCE, PTCH2, ZNF135, TRMT9B, ZFR2, GRK4, ABCC8, KBTBD12, ERGIC1, PDZRN3, GARNL3, AFAP1, CNTNAP5, NRG2, DNAJC5G, PLCL2, CCS, PLXNA2, MFHAS1, GIPC1, SRRM4, PKNOX2, RHOT2, TMCC1, MCF2L, METTL15, TASP1, NREP, ZNF652, SIL1, PPP6R2, ANKMY1, PTPRN2, MTR, AKAP7, NCAN, TET3, PITPNM2, PCSK6, FAM81A, AGBL4, OSBPL10, MTG2, CCDC32, PLEKHA6, SLC25A36, COPG2, TFCP2, BORCS5, STK40, MAML3, CCDC14, DBF4B, KIF5C, BRINP1, DLGAP2, PPM1H, RCAN2, SEMA5B, ATF7IP2, SCFD2, PLS3, RIMBP2, FBXW2, GNG7, SEC14L5, FBLN7, COG1, EVA1C, TRPC1, DAB2IP, USP4, CACNA1G, FAM184A, PHC1, GPR137C, RFLNA, HECW2, PTPN9, BEND6, KCNB1, CBR4, CYTH3, ATP8B2, FBXO16, DNMT3A, MPPED1, SLC24A4, PRKCA, PPP2R2C, CENATAC, NRCAM, PFKFB3, PPP1R14C, NCOA3, NPHP4, CSAD, ETFA, TAF1, GPLD1, LUC7L2, SMS, GOLGA1, RILPL1, SPATA2L, EPHB1, TLE1, HLTF, EXOC1, KCNH1, NCK2, RPH3A, NSMCE2, PRMT8, KMT5B, KCNH3, SNTB2, SPPL2B, CCDC191, TMEM178B, ZNRF1, MLIP, AHI1, SCAI, ZNF589, ARHGAP22, RFTN1, JCAD, NCALD, ALG8, GREB1, CES4A, DGKI, NEK10, ELAPOR1, CACNA1A, AGO1, CAMSAP1, DLGAP3, UBE2E1, SHANK1, FIRRM, TRAF3, ELOVL6, XYLB

Column: pone.0278155.s001.xlsx-Down-reg_DEG-L4
Genes (281): IGSF21, TPM3, RANBP10, ARNT2, INVS, IQSEC3, OSBPL10, MTHFD1L, SCMH1, IFT43, SGCD, TRAF3, UST, NGEF, MICAL3, RABEPK, ACER3, PTK2B, EPC2, BRINP3, DOK6, TMEM132D, HLTF, PLCL2, KCNB1, TRPM3, CABP1, PRICKLE1, TNR, SOBP, FAM78B, KIAA1217, ELAPOR1, GALNT11, CERS4, SYTL2, PRKCA, CMSS1, TECPR2, ITPR1, METTL15, TET3, CAMK2D, ZHX3, HOMER1, PHACTR3, SLC25A36, SANBR, ADGRA1, HIVEP2, HSD17B12, SETBP1, ATXN1, NEURL1, ESYT2, ABL1, BICD1, R3HDM2, UNC13B, TSHZ3, FKTN, HECTD2, PHACTR1, IGSF9B, RIMS1, MAPK8, PATJ, REEP1, KLHDC10, EFR3B, GPATCH2, BICRAL, SV2B, PDZD8, VWC2, TMEM38A, JAZF1, CACNA1A, UNC13A, ABLIM2, SSH2, RBFOX2, RGS7, NCALD, SOCS5, GRAMD1B, KIAA0319L, CMYA5, CENATAC, PRKCE, CCPG1, RTN4RL1, PIGL, GPR158, GABBR2, PRMT8, NCOR2, DLG5, AGBL4, WSB1, RASGRF1, HNRNPL, RHOBTB2, SCAI, PDE10A, GABRG3, GPM6B, RALA, ATP2B2, TENM2, AGPAT4, RBM6, PPM1H, ZNF804B, NCOA3, ZNF609, GMDS, EML6, SPATA7, TRIM9, CYRIB, CSGALNACT1, SYNDIG1, SLC25A37, STXBP5L, MRAP2, EXOC1, RNF175, SHANK2, BRINP1, NLN, JARID2, CACNG2, HS6ST3, CES4A, CLMP, SPTSSB, RAI1, ELMO1, PFKFB3, SULT1A1, ABCB9, BICDL1, RAB40C, ZFR2, PTPRS, GAB2, INTS10, MTR, PKNOX2, MEF2A, MAP3K13, RASA2, NUMB, SYNJ2, GPC1, ARSG, JCAD, TMEM178B, SCFD2, PTCHD4, GOLGA8B, GOLGA8A, DLGAP4, TNK2, HABP4, NRXN3, BACH2, RIMBP2, CEP43, BRAF, FNDC3A, GRIN2A, APBA2, DGKI, SLC44A5, PCNX4, EXT1, CDC14B, TTC7A, MAML3, NAV2, SVOP, PLEKHG1, TFCP2, KIAA1549, TTLL11, FAM184A, ERCC1, ARID1A, MGAT5, ERC2, CMC2, TRPC1, GPI, SNTB2, GALNT7, SPRED2, OTUD7A, OSBP2, ADGRB2, PHTF1, MMP17, FBXO16, ZSWIM5, GATAD2B, PHC2, FSTL4, CACNB4, SLC7A6, DHDDS, SNRNP70, PILRB, SGCZ, PCNX2, DTNA, DOK5, DCBLD2, FRMD6, CHKA, TMEM120B, ATF7IP2, SEL1L3, DAB2IP, TRMT9B, CPNE9, SH3RF1, SMURF1, SLC8A3, PALM2AKAP2, ZSWIM6, KLHL22, TARBP1, RPS6KL1, TULP4, SLC1A2, ARHGAP44, MARCHF4, ABHD18, ENAH, TMCC1, KIAA1549L, LRRC8B, ACYP2, NSMCE2, PDE7A, PRKRIP1, TRIM54, RFX8, RPH3A, UBAC2, CUX1, VIPR2, EVL, ST6GAL2, VOPP1, RAB37, UGGT2, CFAP221, MICAL2, MPPED2, TAMALIN, FAF1, RAB11FIP3, DNAJC5G, PKD2, TSPAN9, RNF24, TASP1, PLXNA4, CREG1, NALCN, ITPK1, PTH2R, LRFN2, KMT5B, TMOD1, DDX10, PCSK1, CACNG3, AIG1

Column: pone.0278155.s001.xlsx-Down-reg_DEG-L45
Genes (340): ZNF708, SMYD2, THEMIS, SENP5, FAM76A, SCLT1, HABP4, MMP17, ZSWIM6, FNBP4, CACNA1A, RBM6, OPN3, C2CD3, SCN1B, EPHA5, ARHGAP25, SPPL2B, COL12A1, EEFSEC, CLMP, TAMALIN, SULF2, BICD1, PTCHD4, BEND6, SVOP, ZFYVE16, OSBPL10, ELOVL6, HS3ST5, SLC22A10, RFLNA, FAM78B, RNF24, BRSK2, SYT12, TLN2, SLC1A2, FOXK1, TECPR2, SORCS3, PKD2, TENM4, ACTN4, KMT5B, ATXN10, ENAH, R3HDM2, LRFN2, CORO6, SUCLA2, FAM222B, CDK19, SMURF1, ST3GAL2, BACH2, TASP1, GLCCI1, EFCAB6, TBC1D9, RPH3A, PPM1H, ANKRD7, ASAP2, PRMT8, GRID1, ZNF609, ACYP2, HES4, LDAH, MCHR2, TRAF3, FMNL2, PKNOX2, ENTREP2, CEP43, TNK2, ATP8B1, RASA2, PCSK1, NUMB, MYO5C, NOXA1, RMND5B, TMEM120B, UNC13B, TMCC1, STRBP, FUS, HDAC5, PNMA3, COG1, RUBCN, DNAJC5G, RCAN2, PALLD, ENTR1, NEK6, NTNG2, VCL, ZSWIM5, SUMF2, HSD17B12, RASGRF1, ANAPC7, LPCAT4, TMTC4, DOK5, VWA5B2, WWC1, SRRM4, LRRC28, CENATAC, UST, ETFA, PHACTR1, GPM6B, GSAP, TET3, HDAC4, SLC7A6, PCSK7, BSN, TANGO6, VWC2, CACNB4, NRXN3, SORL1, ICA1L, GPR158, CACNG3, MICAL3, SPTSSB, ESRRG, PDE10A, PPARGC1B, LUC7L2, CSGALNACT1, SYCE1, NR4A1, KLHDC10, SREBF1, SHANK2, FBXO16, DLC1, CEP164, GPCPD1, ZBTB16, RXFP1, TRIM9, NCAN, BICDL1, MCCC2, AGBL4, CERS4, SLC44A5, RALGPS1, RCSD1, SYNJ2, SCAI, LRRC8B, PLCL2, TSTD2, PCNX4, KBTBD12, SORCS1, HRH2, IQCK, FBXW2, DYNLT5, DCLK1, MLIP, MICAL2, KLHL5, BORCS5, MKX, MGLL, CDH4, CDC14B, METTL15, NREP, NRCAM, NCALD, XKR6, DLG5, NRN1, RBFOX2, NAALADL2, HIVEP2, ZYX, CCDC57, BRINP1, NPAS3, QRICH1, ZNF75A, GIT2, SV2B, NEDD9, FTCDNL1, COL23A1, NGEF, ADORA1, GALNT14, MTHFD1L, VGLL4, SULT1A1, ABCB9, CYB561, ATR, CLK4, FZD6, DCAKD, GIPC1, SETBP1, SNRNP70, ARID1A, SEZ6, KCNB1, DNAAF9, SNX8, EXT1, RIC8B, FNDC5, PTPRS, SPRED2, MRPL33, DHRS7B, EVL, ELAPOR1, ELMO1, KCNIP3, SELENOF, SUN1, ZBBX, ARSG, TFCP2, PLEKHG1, BCL2, TLE1, TMEM175, ZNF652, PIGZ, MAPK4, APBA2, GRIN2A, CABP1, NCOR2, CMC2, RGS7, SREBF2, BICRAL, GNB5, MAP3K13, DENND5A, GOLGA1, AKAP7, PTK2B, EML6, UCK2, ARHGAP20, ICA1, PDE4B, PAAF1, RNF38, PDE1C, UNC13A, TBL1XR1, CIRBP, BDH1, RAPGEF4, ESCO1, CFAP46, MSH3, FSTL4, KCNH3, PRICKLE1, PIGU, SYNDIG1, FAM184A, GRIK3, NETO1, PRKCE, KAZN, NUAK1, GALNT17, DPP6, GATAD2B, RABEPK, HS3ST4, ATF7IP2, TRMT9B, RNF34, HS3ST2, ADAM19, MARCHF4, HRH1, CBFA2T2, RUSC2, TRAPPC9, PTPN9, NSD1, MVD, TMEM132B, ZFP14, ADAM11, HIVEP1, OSBPL6, OSBP2, SORCS2, LIN52, EFR3B, SLC8A3, BCL11A, NF1, KLHL22, MFHAS1, DNAJC6, TRIM54, IQSEC3, RAB26, RHOBTB2, KYAT1, ETV1, CACNG8, ASPSCR1, ASTN2, GON4L, SHC3, YJU2B, GLCE, LCLAT1, PDE7A, CYRIB, ATP2B2, ST8SIA5, ATXN1, ABLIM1, CDR2, PTPN5

Column: pone.0278155.s001.xlsx-Down-reg_DEG-L5
Genes (355): SETBP1, ARIH2, PKNOX2, RGS7BP, NPHP4, TMCC1, SLC25A29, KLHL42, PTPN5, COL16A1, LAS1L, BCL11B, GNPTAB, CREB5, FOXN3, LIPA, CYRIB, CPLX1, ADCY2, PCNX4, CCS, KMT5B, DLG5, PCNX2, SFPQ, ARSG, FTCDNL1, DDX50, KALRN, PTPRJ, KCNH1, NALCN, RBM25, PAN3, ELAPOR1, DCAKD, E2F3, TASP1, SLC7A6, CA11, ADRA1B, RBM20, PFKFB3, FBXW4, DLGAP4, TECPR2, HDAC4, VOPP1, LRFN2, SUMF1, RALA, GALNT7, TSPOAP1, ANAPC7, CMC1, BCL11A, EMC3, ERICH1, ADAM11, NRBP2, ETFA, GNB5, KIAA0319L, GPCPD1, SLC8A3, ZNF135, NREP, SLC4A8, TMEM259, OSGEP, CHSY3, NRCAM, MTHFD1L, BICD1, BICRAL, TMEM132B, CERS4, IQSEC1, RASA2, ARID1A, XKR4, C4orf50, AGBL4, PDE4B, ORC3, PLEKHM1, ZRANB3, SRRM4, CMC2, ST3GAL2, PPARGC1B, LDAH, ZNF609, MED14, KIF9, CARNMT1, NRG2, REX1BD, INVS, GALNTL6, PDE10A, NIPA1, RANBP10, CRLS1, GABBR2, ZFYVE21, ATR, GGT7, MARCHF11, PPP6R2, GPR158, ABLIM2, SPATA2L, XYLB, SGCD, DENND3, CSRNP2, MPPED1, MZF1, NIPSNAP2, TRIM9, EPN2, CLK4, C12orf42, DRC4, FARSB, RBFOX2, PATJ, SYCE1, VWA5B2, PHYKPL, DNAAF9, ZNF25, SATB2, RHOT2, ZNF236, TMEM175, NOL9, MTMR7, RALGPS1, REEP1, PCSK2, CEP164, GART, CAMK1D, TMEM132D, QTRT1, GPATCH2, NAB1, ADTRP, TCAIM, AGAP2, ARPC2, ECHDC2, MTMR1, DGKZ, COL24A1, MARK2, CACNB4, DHRS7B, SCPEP1, GTF2H1, NCAM1, MAP3K13, MRRF, RNF175, RIMKLB, GMDS, ARHGAP22, SLC22A23, KCNQ3, ARHGAP20, ITFG1, PLCL2, PDE8A, MGLL, SOBP, ADCY6, GREB1, SLC35D4, PI4KA, ICA1, WNK2, EFCAB6, NLGN4X, IFT43, GPI, DLGAP3, VASH1, POP1, TBL1XR1, TAMM41, VPS39, NUBPL, CORO6, THSD7B, EXOC6, GLCE, UNC13C, CACNG3, RPS6KL1, ARK2C, KCNIP3, IQSEC3, TECPR1, TRMT9B, TYRO3, KCNMB4, TAMALIN, SREBF2, LNPK, RAD54L2, SLC35F3, ATP8B2, NEURL1, DLEU7, CMSS1, SLC1A1, ANKS3, RUBCN, RAB15, MAPK8, EVL, ADGRB1, MROH1, SH2B1, MACROH2A1, DBF4B, NUMB, MACF1, ZSCAN5A, SYNJ2, KCNB1, SDK2, BAALC, MLIP, TSC2, ATP2B2, GAS7, PDE7A, IQSEC2, ANKMY1, ELOVL6, PITPNM2, DPYSL5, FBXO16, MAPK11, WWC1, PANK3, TMEM163, SLC44A2, OSBP2, THRAP3, SCFD2, TMEM8B, PAK3, CSAD, CFAP221, RAB26, ZER1, PDE3B, CACNG8, SV2B, STX2, NRXN3, MYO5C, CHKA, KIF5C, C2orf72, KLF7, QTMAN, RIC8B, ZHX3, RAB40C, SRGAP2B, LARGE1, ZBTB46, KLHL5, BICDL1, TET2, MSH3, ZNF644, CA10, GAP43, FKTN, SGSM2, SLC1A2, TXNL4A, GPLD1, NUP93, TMEM266, KCNH3, SHANK2, VCL, PPP2R2B, MICAL3, RNF34, RAP1GAP2, SLC30A9, CIRBP, SPRED2, ARRDC1, KIAA1671, TRAPPC13, NCALD, MICAL2, TVP23A, TMEM178B, FBXO36, ACAP3, ZEB1, IQCK, CHRD, POU2F1, RAB5A, GALNT11, SPPL2B, BRINP1, PAK1, NSMCE2, DNMT3A, TTC7A, ZYX, MYO1D, BSN, BCAR3, MARK1, FAM184A, ETFDH, PID1, NEK10, AGRN, IFT88, CAMK1, CRYL1, MED23, CCPG1, POMT1, TRAK1, CDH11, ACER3, LYPLAL1, FAXC, LRP8, GRIK3, GRM4, SYNPO2, FUS, GALNT17, RNF111, TPCN1, NTRK3, TANGO6, CDR2, RNF112

Column: pone.0278155.s001.xlsx-Down-reg_DEG-L56
Genes (412): CIRBP, BICRAL, TARBP1, BMAL2, PITPNC1, CTNNBIP1, SENP5, SOBP, PRICKLE1, HIVEP3, SHANK2, SLC27A4, CRYL1, GIPC1, SCN9A, MAST2, DLGAP1, TTC13, ARK2C, PER2, KLHL32, ZNF589, PRKAA2, MACF1, PRKN, SLC13A3, HTR2C, SLC25A12, SMARCD3, ITFG1, SEMA5B, ZSWIM6, ZNF609, ZFYVE28, KIAA1671, BICDL1, SHISA9, TMEM168, NEURL1B, SMARCC1, ABCC4, GOLGA8A, GBF1, XPC, KCNH1, TMEM62, POP1, GYS1, DCAKD, PHACTR3, MRRF, CCDC66, CFAP221, RFLNA, RAD54L2, ETV5, FAM78B, SIDT1, CELF1, GALNT17, TFCP2, NIPSNAP1, CDHR1, GPCPD1, FSHR, OLFM2, KLHL18, RBM6, CHD1L, NLK, MGA, GAREM1, EFCAB6, SIPA1L3, RMDN2, GTF2F2, LIN52, PIGL, ARMC2, DIS3L2, ZFP64, TBC1D30, RNF111, BCL11A, ASPHD1, GABRG3, DRC4, AACS, BDH1, CAND2, ASPSCR1, CDR2, UGGT2, PID1, LDLRAD4, KAZN, SIL1, DLG5, DLGAP4, SH3D19, RGS11, LMLN, ARID2, ZNF254, ZNF821, FKTN, ARHGAP29, ZFPM2, SPIRE2, PCSK7, TMEM120B, R3HCC1L, GALNT1, CABP1, HSD17B14, MCU, RPH3A, MYO6, SSX2IP, RAPGEF1, TBC1D9, EML6, BRINP1, FBXO16, TP53BP1, WDR31, SLC7A6, PRKRIP1, SULT1A1, FBXO36, SCPEP1, FBF1, HECTD4, TECPR1, FTCDNL1, SEC14L5, ZNF44, NAB1, MSRB3, PTPRT, FAM81A, OSBP2, ST6GAL2, GOLGA8B, SLC25A33, MTHFD1L, ATF7IP2, SLC20A2, FDPS, VEZT, SGCZ, NFAT5, TMEM175, MYO5C, HMGA2, SUSD1, RHOBTB1, NR6A1, CABLES1, CORO6, RALGPS1, REEP1, GALNT14, ZNRF1, WNK2, BORCS5, PTPRG, SLC25A37, ESCO1, KDM7A, ZNF573, ACBD3, ABLIM1, PARN, RUNX1T1, STK39, ICA1, STX3, RPS6KL1, MSH3, WSB1, ZNF846, TTC7A, VIPR1, CMC2, COL8A1, KCNH3, PSEN1, NPAS2, RAI1, CYP4X1, SUMF1, KATNIP, PPP6R2, TRPC3, HS2ST1, LRRC8B, FAM222B, UTP6, CYRIB, MKX, SMYD2, RBFOX3, PDE7A, XXYLT1, GUCY1A1, EEFSEC, QRICH1, DPP10, EXOC1, HS3ST4, SV2B, DIP2A, ICA1L, MAP3K13, ZSWIM5, MTMR4, TRPM2, MICU2, MYO19, MICAL3, MTR, ZNF276, CEP164, AGPAT5, FIRRM, MAP6, SLC26A8, ANKS3, TMEM132B, MTG2, TNKS2, TMEM117, FNBP4, SREBF1, ACTR3B, CRK, NXPH2, COQ4, AGO4, NMRAL1, VKORC1L1, ZNF75A, RNF24, RBBP8, CDC25B, KCNIP1, SPATA7, TENM3, SYNDIG1, UROS, SLC22A10, SMG6, ATP2B2, KMT2B, SANBR, RABL2A, C2orf72, PDIA5, ZHX3, PRR16, NLN, FAT1, RASGEF1C, POC1B, ABLIM3, RAB11FIP4, ZNRF3, KIAA1217, SORCS2, KLHL22, MYO1D, KYAT1, PDE10A, USP13, NFATC2IP, CSGALNACT1, UNC13A, DAPK1, BCAS3, ZNF532, RIC1, SLC25A13, PLPP3, RNF38, ATR, TENM4, ERCC8, MAN2A1, TUBGCP5, SLC23A2, EXT1, CHURC1-FNTB, MLXIP, IP6K1, RBAK-RBAKDN, PTPRS, CCDC57, SH3RF3, GARNL3, N4BP2L1, CCDC93, PFKFB3, PLAGL1, R3HDM2, GRK4, CDC14B, APBB2, LRRFIP1, SNX4, HGSNAT, GATAD2B, SH3PXD2A, HLCS, SRGAP2B, PRMT7, BRF1, ST3GAL2, DAP3, ENAH, BABAM2, SUSD4, ZFR2, RAPGEFL1, SLC35H1, KLHDC10, PIGG, GPR107, DHTKD1, ANKRD13C, WWC3, PHACTR4, ZMYM5, PATJ, STX1A, SYT12, VWA5B2, USP42, CENPP, HS3ST1, GMDS, REPS1, ZNF135, TMEM266, RABEPK, TANGO6, MACROH2A1, CDYL, BACH2, RANBP10, ATG5, PALM2AKAP2, SLC1A2, INO80, GRAMD1B, NEURL1, DNMT3A, PTPN9, PPM1H, TYW1, SNX29, RNF213, ODF2, CACNB4, TMEM87A, SCFD2, SHANK1, FMN2, MARCHF4, WSCD2, PTCH2, NRBP2, PDCD5, CLEC2L, CPNE7, CHST11, MMD2, SCARB1, DGKI, VPS9D1, GNA12, CERS4, SCAI, LRRN2, TRAK2, C10orf90, WDR37, PLEKHM1, ANKRD11, SEC63, ZER1, NEK10, PPARGC1B, DLGAP2, KAT6B, XKR6, PSME4, HIP1, MYOCD, BEND6, BCL7C, VTI1A, SRRM3, SUMF2, CD2AP, WBP2NL, ABCB8, ATP9B, LARP4B, GON4L, WIPF2, TBC1D4

Column: pone.0278155.s001.xlsx-Down-reg_DEG-L56CCa
Genes (478): MMP24, TOM1L2, ATCAY, TPCN1, MGAT5, LRFN2, WNK2, MCHR2, ARL13B, KIAA0232, NFIC, CCDC125, MGRN1, BICDL1, RETREG3, TUB, STX6, KAZN, FBH1, SETBP1, ATF7IP2, TMEM132B, ANKRD33B, NTNG2, CIRBP, SLC6A17, KLHDC10, BDH1, PPP6R2, ECHDC2, JAKMIP1, LCLAT1, SLC45A4, PAAF1, ZSCAN5A, BRF1, XYLB, PPP1R14C, METTL16, REEP1, PALM2AKAP2, USP4, STUM, SYTL2, DENND5B, MMP17, SLC7A6, PKNOX2, SEC22A, ATP11A, JPH3, AAMDC, EPB41, EPM2A, TRNAU1AP, TRERF1, GGT7, SSBP4, AGBL4, CTNNA3, PITPNM2, MAPK8, PLEKHM1, APBB2, COL16A1, RSU1, CHD8, NPY1R, FAM78B, ZNF135, KMT5B, GPLD1, SNX24, GLCE, TASP1, ARHGEF3, SLC44A5, STK32C, KLHL22, KDM4B, TULP4, FAM228B, RGS12, OLFML2B, GPR173, ZFYVE28, SNX32, RABEPK, ZSWIM5, EPHA5, EHMT1, ADD2, VKORC1L1, GALNT17, FOXK1, OPCML, ZC3H7B, GRAMD4, CCSER1, NCR3LG1, CEP83, GON4L, CERS4, GAB2, OXNAD1, FAM184A, UNC5A, MTMR1, ABCC1, MTERF1, SBF2, NFASC, LRRC28, SARM1, RBFOX2, LDLRAD3, RNF38, RHOT2, TPST2, TMCC1, DGKH, DPH6, SUSD6, TNRC18, RASGRF1, PTPRN2, PFKFB3, RAB7A, TEX2, ARMC2, CYRIA, PIGL, NMD3, RERG, UBAP1, FKTN, DLGAP2, GYS1, PALM, GNPTAB, ANKS1A, ACTN4, C19orf12, PLXDC1, DHRS7B, MAPT, VIPR1, CRTAC1, UNC13B, ITPK1, SLC15A4, ABHD18, EIF4E2, SOBP, ANO10, FBXO36, PPM1H, WWC1, ZNF133, LDAH, ATP2B2, LPGAT1, NSMCE2, RALGPS1, PRKRIP1, DGKI, RAD54L2, HDAC4, TRAPPC9, MRI1, TNK2, CDR2, CEP89, GNL1, FAM227B, GLE1, B9D1, HRH2, SMURF1, MRPL33, MAP3K13, SEC14L5, TESC, SUFU, TMEM168, DAP3, SULT1A1, NXN, CCS, PTPRS, ATAD3B, FBXO41, DLGAP4, REEP2, CCDC138, RPH3A, ZNF652, UBN1, MTHFR, TTL, MGLL, RFX7, ZNF827, SREBF2, ZNRF3, ZNF197, TARBP1, GAP43, PGBD1, ZNF609, CCDC32, CACNG2, MAU2, CRYL1, MYH14, IQSEC3, PGM3, BEND6, CCDC136, UBAC2, DSCAML1, KCNH4, PANK2, TSEN2, NMNAT3, PTPN9, CUX1, ADCY5, CEP112, MTHFD1L, RNF121, LHFPL3, BRSK2, TMEM178B, GRB10, RILPL1, ZNF432, GOLGA8B, SYCE1, SEMA4B, ABLIM2, BSN, TENT4A, ZHX3, VPS54, SH3PXD2A, VSIG10, GLT8D2, SFXN5, BCL2L1, FLYWCH1, CMC2, CACNA1G, RAB10, NUMB, MAPK11, SRRM4, ARID1A, SETD2, GSG1L, DENND3, NIPAL2, RAB40C, KALRN, VWC2, WWP2, TRIM9, MCCC2, RBM4, LYSMD4, SLC20A1, AIG1, CENPP, DNAAF9, PKNOX1, SERGEF, CAMKK2, FOXO3, POSTN, PPARD, RFLNA, RNF24, PLEC, ARSG, ARK2C, SLC23A2, CNNM2, SYNJ2, GALNT14, ERICH1, TRAK1, KCNT2, GRIN2A, ANKMY1, COLQ, ADAM19, NEU3, APLF, KDM2A, BMS1, ZNF521, MAP3K14, RNF213, IQCK, STK40, ARK2N, SCFD2, RIMKLB, EVL, PHACTR3, CACNG8, ATP8B1, ZNF398, KIAA1671, RUSC2, CNTN3, PLEKHA6, ZNF81, TTC21A, WDR20, GFRA1, LUZP1, ZNF75A, PI4KA, TRIM14, MYO9B, ZFP14, CENATAC, FAXC, CCDC57, TRPC1, DLGAP3, PRMT8, NEURL1, UNC5B, ZFR2, SHLD2, NCAN, CNNM4, DEPTOR, GNG7, SPRED2, RTN4RL1, SH3RF3, TMEM120B, ZNF106, LHPP, RALGAPA2, STXBP5L, TBC1D22A, ECE1, PITPNA, PRKCA, CTDSPL, TLN2, SVOP, RAB11FIP4, TFCP2, ICA1, RAB3D, CARNMT1, MGAT5B, THADA, UBAP2, PLD5, SNX29, FARS2, ST8SIA5, ETFA, KIAA1549L, GOLGA8A, TRPC3, KCNH3, LRRC4B, KCNQ1, CACNA1B, SLC36A1, CCM2, DCAKD, RNF146, CEP68, HMGN1, B3GAT1, KLHL20, TRPM2, RAI1, RGS7, ITPKB, UBE2O, AGO2, ACER3, PPP2R5C, VASH1, HIP1, FAM222B, RPS6KL1, PPARGC1B, PRPF40B, PTPRT, RAPGEFL1, AMY2B, NOL10, MFAP3, SANBR, UNC13A, SUSD4, PCGF3, BICRAL, ARHGEF10L, FGF9, LARP1B, SLC25A43, SPTBN4, ADCY6, SPATA7, TTC7A, B4GALNT3, ZNF346, IL34, SH3GL1, ALDH3A2, PTPRJ, AKT2, PPP2R2C, PSEN1, GRAMD1B, QSER1, GPC1, C4orf50, SSTR2, WDR27, INTU, TET3, SKI, CRK, ABCB9, PACSIN2, LUC7L2, NLN, PITPNM3, PRKCZ, CRB1, L2HGDH, SYT12, CEP164, GALNT11, ANKRD24, KCNB1, DNMT3A, HIPK2, SHANK2, TPCN2, ABCC3, INVS, AMZ1, HDAC5, RAB30, MAML3, APBA1, SLC13A3, ADAMTS8, PTPN5, AXIN1, MAST3, SREBF1, ARHGEF4, PRKAA2, PCSK2, SCLT1, PDE10A, NME5, CLTCL1, RNF152, HS3ST5, NMNAT1, ABCA10, ITGA11, MAP6
